Gene lists read by software from the paper's tables and supplementary files (Rummagene). Names were converted to human gene symbols, whatever the organism studied; row order is not kept.

Genes (765): CD99, CADM1, TBK1, PTGS2, MMP9, TFRC, SYNGAP1, AP2S1, IRS1, MAPK14, ATP6V1B1, THBS3, PRICKLE2, LEF1, CAMK1, BAG4, RPS6, PPP1R12A, CXCL1, FGF2, PSEN2, PAK4, CD8A, PPARD, MAPK7, TNFSF11, CCL22, HTR7, EPHA2, CDH1, DYNC2H1, EP300, ATF4, HDAC1, BCL2L1, DYNC1I1, COL4A6, DLL3, SPP1, CASP7, COL5A2, PRKACB, KCNJ2, SLC26A6, TNC, FZD8, WNT9A, COL1A1, FTH1, CTNNB1, THBS2, NCOR2, CXCL9, CACNA1S, SOCS1, SLC9A6, RIPK1, NLGN4Y, COL6A1, CREBBP, PLAAT3, FOSL1, IL6R, WNT5A, LAMA2, EIF4E2, DNM3, IL20, PTK2B, PLA2G4E, GABRA2, CLTCL1, GHR, IFNGR2, GUCY1A1, FZD6, ICAM2, SHC3, PLA2G4B, SDC2, MMAB, PIK3R3, GAB2, FAAH, ETS2, JAK1, TIMP1, COX5B, IL12A, ICOSLG, ATP6V1H, PLCE1, MAP2K5, PDHA1, CSNK1G2, PPP3CA, CLDN3, LEPR, GNB5, FZD1, COX8A, TIAM1, ANGPT4, L1CAM, NECTIN3, AGT, SLC31A1, MT1M, CLTC, FGFR4, ITPR2, CDKN1B, HK2, ITGB4, ABL1, MYL6, CAMK2B, TH, CFLAR, LYN, ARRB2, MLKL, COL27A1, NFKBIB, PDCD1LG2, FN1, NOTCH4, PFKFB3, GABRP, NLGN3, MT1F, GNAI2, MRAS, PPP2R1B, RAMP2, NKD1, WNT2B, ITGA2B, IL12RB2, LHB, NFKB1, STAT4, GUSB, CXCL12, RAMP1, RASGRF1, NOD2, ADRA1A, CAMK2D, CUL2, GABRG1, PPP3CB, ARNT, EFNA5, SLC9A1, MAP2K6, TP53, HMBS, CCL27, NEO1, GRK3, VTCN1, CD44, NCSTN, FOXO3, IL2RB, GLG1, NGF, STAT5A, HLA-DPB1, SLC18A2, GLI1, DTX3, COL5A1, SOCS5, PLCB4, GABRG2, CACNA1C, ATP6V1A, JUNB, HLA-DMA, NGFR, ARAF, ITGA4, CAMKK2, SLC5A1, WNT10B, ITCH, NRXN2, CADM3, MT2A, RGS2, SPHK1, FBXW11, IL21R, COL2A1, ACTB, HSPB1, CACNA1B, MYL9, WNT7B, PDK1, WNT6, LAMC1, KAT2B, ITGA3, SPRED2, JAK2, IL20RA, RRAS, CCND3, CACNA2D4, PPP2R2C, DNM2, ERBB2, PPP2CB, ELK1, CHUK, ARHGDIB, KCNMA1, NFATC2, LAMA1, SCN1B, NCAM2, FGFR3, GNB4, ADCY9, ITGAV, AQP3, ATP2B4, MAPK3, NFATC3, HLA-DOB, VANGL1, RASSF5, UNC13B, AVPR2, BIRC3, IKBKG, IL22RA1, JAM2, FZD9, PRKCD, BMP2, DCTN6, ITGB1, TRADD, GRK7, PGAM5, DCTN5, SPN, CXCL3, STK4, IL23A, NSF, PAK2, SMO, ATP6V1E2, SLC11A1, CDH4, DNM1L, BRAF, COL11A1, MAML3, RAC3, ATP6V1C1, SCNN1G, ENO2, MAP2K7, PPP3R1, IL13RA2, EEF2, WNT16, ATP1A1, AP2A2, IL6ST, MT1E, BAMBI, EGLN2, PRKAB1, CUL1, VDR, RASA2, AXIN2, ADRB2, SIAH1, ADCY6, AKT2, FGFR2, AP2A1, ETS1, SPRY1, CACNG4, SELPLG, CSF3, CLDN15, EGF, MAPKAPK2, SFN, PLD2, MAGI2, NPR2, IL15RA, PPP2CA, PRKX, CAMK4, PDGFRB, PPP2R2B, PDGFB, GRK5, FZD10, PTPRM, FZD7, NLN, CACYBP, BCL3, NOTCH1, CASP3, HMOX1, IL1B, PLCB1, CCR7, STX2, COX10, PIAS4, LAMA4, CSNK1G1, CREB1, CYBB, PTPN11, COX6B2, INPP5D, UQCRQ, DVL2, CALML5, ATP6V0A4, GABRA3, ITGA5, TLR4, FADD, DYNC1LI1, EPRS1, ATP6V0B, MAPKAPK3, NLK, IL20RB, ARHGEF11, LIFR, MYLK4, PFKFB2, SDC3, PIK3CA, HMMR, TCF7L2, ITGB2, LAMC2, SIGLEC1, CREB3L2, RPS6KB2, UQCRC2, TPM3, CD40, UGT1A6, MYC, RASAL2, GNA12, TYK2, CSF1, FGF5, RHOA, RAB3A, RELA, RGL2, NOX1, SDC4, HLA-DRB1, ATP6V0A2, VCAN, VEGFA, GNG4, APC2, PIK3CB, PRKACA, KITLG, PDGFA, NCAM1, PGK1, PLA2G4A, PRKCA, CDH2, PPP1CB, GP5, FECH, PFKFB4, NOTCH3, PRKAB2, UQCRH, CDC42, PDHB, PDGFD, COX7C, MGLL, COL4A1, RYR1, NLGN2, IFNAR2, RUVBL1, ALCAM, FOXO4, HLA-A, ICAM1, ANPEP, ATOX1, VANGL2, IFNE, COL3A1, AGRN, IL2RG, EGLN1, PRKAA1, IL6, RPS6KB1, SLC8A1, MAPK11, GP1BA, ATP6V0C, CD86, NUMBL, PRKCE, TRPM2, CCND1, SFRP1, IL15, LAMB3, CSNK2A2, ARRB1, STAT5B, GRB2, DKK1, TCF7, HLA-DQB1, CAMKK1, PLA2G6, CLDN9, GABRR2, COX7B2, CNTF, PLCG2, BLVRB, CBL, ACE2, VEGFC, GLI2, COL6A3, GLI3, IL7, RALB, PIAS1, ARHGEF12, HLA-B, FGFR1, CASP8, STAT1, PPP1R12C, CRK, CACNA2D3, STAM, GRIN2A, CLTB, PPP1CA, ADCY7, RASAL1, CACNG8, EPOR, OCLN, SNAP25, ATP6V0D2, TRAF1, SCNN1A, NRAS, SOCS6, GNAO1, CTBP1, COL1A2, MAPK10, SLC46A1, CD274, MPZ, EDN1, CTNNBIP1, TRPV6, ATP1B1, NR3C2, ESR1, PLCG1, TRAF2, PRKAG2, PORCN, RAP1B, AVPR1A, ICAM3, STAT3, GUCY1A2, FYN, RAPGEF5, GRIA1, ITGA10, SPRED1, CLTA, STAT2, DCTN4, NF1, COX6C, RAF1, ARHGEF1, LRP6, MYH11, UQCRC1, THBS4, CNTNAP1, ATP6V0D1, BIRC2, MEF2C, PRICKLE1, DAG1, TNF, MAG, PTK2, NTNG2, NECTIN2, SPRED3, HSD11B2, GNG11, COX5A, STX3, RGL1, UNC13A, PRKAG1, HLA-DRA, CNTN1, CTSA, IL13RA1, RFNG, ITGB8, CISH, DNM1, RASA3, TAB2, CLDN1, TCF7L1, AKT3, IGF1R, ADORA2B, SOCS7, MT1X, TNFRSF1A, WNT7A, TNFRSF11A, AP2B1, ATP2A2, NECTIN1, STAM2, CREB3L1, OSMR, RAB23, PVR, STX4, NEDD4L, STEAP2, KIT, HLA-C, CREM, ADRB1, CD22, HSPG2, RAC2, PPP1CC, NAPA, CXCL11, NRCAM, LAMA3, CRKL, COX4I1, PIK3CD, FGF13, IL24, TRPM7, SENP2, PPP2R3A, ATP2B1, ITGA1, CACNG7, GNG10, GNA11, FRAT1, GNAS, PREX1, COMP, HMOX2, CPLX1, RAC1, PPP2R5D, STK36, FRAT2, TNNT2, SPRY2, ATP1B3, HK1, TBL1X, CACNA2D1, DAGLA, BCAR1, GAS1, EGFR, COX6B1, COL6A2, ADRA1B, CLDN23, IFNGR1, SELL, KCNJ12, FGF18, PTCH1, SLC39A4, MTOR, GPC4, CCL5, GAPDH, CSNK1A1, CSF2, FTL, ABL2, MMP7, STXBP1, MAML2, ROCK2, BRAP, IL18R1, CPA3, CXCL10, PLA2G4C, PLA2G12A, CREB5, DAAM2, PPOX, NOS3, DTX2, ALAS1, EIF4EBP1, ATP6V1E1, RAP1A, CCR10, PDGFC, ADAM17, IFNAR1, KSR1, ATF2, WNT5B, TAB3, SCN5A, RALBP1, FZD2, DTX4, CCND2, MKNK2, MAP2K3, IRF1, TNFAIP3, SPRY4, CCL2, THOP1, MAP2K2, SPHK2, GNAI3, STEAP1, SERPINE1, STX1B, ATP7A, IL11, COL4A4, JAM3, HDAC2, RAB5B, UQCRB, MAML1, TCIRG1, CAMK2A, ARHGDIA, CD47, ADRA1D, COL5A3, INSR, TNXB, CCL26, CLCF1, GSK3B, UQCR10, TF, CACNB3, NEGR1, MET, UQCR11, PRKAA2, IL7R, WNT3, CXCR1, DLL1, F11R, PLCB3, STAT6, SLC40A1, APH1B, MAP2K1, ALDOA, OXTR, CDH15, PXN, HHIP, HLA-G, CX3CR1, VAV2, PAK6, MME, PAK3, CYC1, PLA2G2A, NKD2, SLC2A1, WNT3A, GRK6, MYLK, RAB5A, CCL20, CD38, ITGA7, PPP2R5B, CBLC, HLA-DPA1, ITGA2, IFNB1, DTX1, CSF1R, CEBPB, CXCL2, PRLR, PPP2R1A, ACTG2, KCNMB4, FGF1, EIF4E, ELOB, CACNB4, CXCL8, SKP1, MAPK1, ATP6V0E2, FZD4, ITGA11, SLC30A1, ACTC1, FZD5, ITGB7, PRKCQ, JAK3, ITPR3
Column: 41598_2017_19010_MOESM14_ESM.xlsx-LN1_vs_LN2-Unnamed_230
Caption: of each CoGE related to each 8 + 2 hallmarks. See also Supplementary Tables **7A**  Supplementary table 7A

Genes (2021): PLCD3, SEMA4C, CLDN9, PABPC5, GALNT5, XAB2, EIF4E2, CR2, RPP40, PAK6, CTSA, EIF4E, PRKACA, ATP6V1A, WBP11, HSPG2, SMAD7, ALDOA, BTG2, DNAJC6, MRPS7, IL13RA1, LSM2, RABEP1, CUL1, CA8, CKAP4, RPL27, TP73, PPP2R2B, HLA-DRA, FOLR1, IRAK4, DPM2, TRAK2, HTR1B, ALDH1B1, GEMIN5, PIGB, SNRPB, CCL27, PLXNA2, EIF3G, THOC6, MRPL28, ITPR3, PLXNC1, PORCN, ITGA11, GNA15, CUL4B, GABRG1, PRKCE, PPP1R15A, SKIC3, FPR1, RPL35, NLRX1, AGPS, NRXN2, PDIA4, PSMD14, GXYLT2, PTPRM, CXCL12, PPARG, DCN, MASP1, TAS2R5, POLR3C, RPL17, NOD2, ACP5, MRPL35, EPOR, SLC3A2, TUBB, EIF4B, COL11A1, TRPM8, TNFRSF25, FZD6, NPC1, CD44, EIF5B, DDB2, B3GNT5, CPEB1, CGN, AKR1B1, PHAX, CTSC, ACOX1, GNA12, TUBB2B, WNT2B, HNRNPA3, BUD31, ITGA4, LMO7, BIRC2, NOG, VDAC3, SKP2, WNT5A, PSMD13, DPYSL2, GATB, BCL3, MAP3K1, SLIT2, SHANK2, OCLN, POLR2D, NUP160, B4GALT4, ARHGEF6, ANGPTL4, B3GLCT, MEF2C, BDNF, PSMD8, EP300, FARS2, RAMP2, TRPV6, SLC1A5, EXOC3, WNT7A, PRICKLE1, CALR, IL1A, MRPS9, RAB11FIP4, CCNB2, PATL1, DPP4, KDSR, NPR2, PDE3B, LAPTM4B, AP1M2, XIAP, GRK6, CXCL9, DIAPH3, TOLLIP, BNIP1, SOCS7, HGS, AMOTL1, DNAJA2, GUCY2D, CRB3, MAN1A2, PIK3CD, STXBP1, SP1, CD68, LARS1, CDH1, LPAR4, UNC13B, ATF2, AXIN2, RBM22, CDC42, RXRA, PDGFB, FUT1, RAP1B, FGF13, SPN, LPAR2, PDCD6IP, LPAR6, AP1S1, ITGB8, ARHGDIB, PIP4K2B, LAPTM5, DNM2, P2RY2, PIGM, FH, ST3GAL6, WWP1, NCKAP1, UPF3A, CNOT1, ENPP2, PLCB3, KCNJ12, PLXNA1, RPP21, GNS, RPSA2, UBE3C, MRPL1, PRLR, MKNK2, GLUD2, CA3, CA12, PPT1, NUP58, NCF2, FPR2, EHD3, ALYREF, IL17RB, RPL22L1, PIK3R3, EGF, RPL13A, EPHB6, ARFGAP2, FZD8, EPB41L1, PLCB1, CHRM3, EFNB2, HNRNPK, JUNB, CACNA1B, HLA-DPA1, CERS3, TXNDC5, PITX2, MAPK1, POLR3G, FMR1, LDHB, SLC16A2, MAPK11, AVPR2, PLRG1, SERPING1, THBS2, IL20RB, CASP1, PARS2, SLC6A11, LSM4, UBE2W, PYCARD, DYNC2H1, COL12A1, TUBAL3, SRGAP2, WNT10B, GSN, LRP6, UBE2S, ALG1, POFUT2, B3GALNT1, SLC16A10, ELAC2, CPT1A, SNF8, UPF2, TGFB1, SUGT1, SLC18A2, PTGER3, MAPKAPK2, DLAT, EPB41, PARVA, RPS15A, SLC24A1, VCL, GRHPR, ACE2, BMAL1, CD59, RBMX, POLR1F, POLR2A, ALOX5, GK, ATP2B1, POLR2H, SEMA4F, SUMF1, PSME3, RAB11FIP2, HTR7, EIF3CL, NOS3, SENP2, RPS18, MED12, SCD5, ACSL5, TBC1D4, HMMR, NKD2, POLR1C, HYAL1, PIGZ, CNOT10, RPL18A, HNRNPA1L2, MYL9, NOTCH1, U2SURP, CCNA1, MRPL22, KCNMA1, GUSB, DDX23, UBE2D4, LAMC1, ARPC1A, ITGA7, EPHA6, HK2, MGAT4A, RAB11FIP5, GALNS, MRPL4, GNAL, NCBP1, TEC, IFNE, RXRB, EIF3C, EHD1, PPIE, PSMC4, SORT1, NUP50, NUP214, COL17A1, GNA11, GNAI3, CLTB, DNASE2, BRCA1, MAVS, OSMR, EPHA3, ICAM1, MAPK14, UBE4B, C2, LDLR, PRPF6, EPB41L2, ACVR1, TBXA2R, PAK4, MET, WASF3, RBL1, GALNT14, CAV1, MRPL18, ZCCHC7, ELK1, HERC3, MRPL21, RPS21, COL21A1, RARS1, LEPR, RPL30, UNC5D, SELPLG, IFNGR1, NFKB1, COMP, SAE1, MGAT4B, PLXNB1, GABRA3, EGFR, CHMP6, SLC38A1, SLC11A1, CDKN1B, TNFRSF21, TCIRG1, ADRA1D, ID2, IL12RB2, SEC61A1, SDC2, CRK, POLR3D, AP3M1, RCAN2, VEGFC, RAE1, MAGI2, CAMK2B, CHMP3, TFAP4, SEMA3A, POGLUT1, RPL7, WNT5B, EHD2, RPL36, RASSF5, PLXNA3, FADD, FLNA, CA9, ASAP1, CTSB, POP1, P2RY1, CD47, TNFRSF11B, KLHL13, CPT1C, CACNA1I, TACC3, FRAT1, STX4, EPHB1, UBE2Q1, SLC8A1, SLC38A5, GLA, CNOT9, EXOSC10, EIF1, STT3A, SGSH, EPN3, SMAD2, MRPS18A, WASF1, FADS2, SLC25A5, KIF5C, ITGB7, CLDN3, PDE5A, DDX3X, PPP2R2C, RPL8, AQP1, ACTN4, ORAI2, MRPS15, PIAS1, IDUA, ARSG, CLDN23, POLR2L, CAPN2, GLG1, TRPA1, CTNND1, SRP72, GABBR1, PLCB4, CLTA, DHX8, POLR3B, CADM1, RPL6, EIF4A2, F2R, MAP3K2, PLA2G4A, CISH, RAB3B, ADORA2B, SLC27A5, EDA, B3GNT4, EIF3H, IL15, SRSF6, DHX36, TRAF1, MAN1A1, SNAP23, FBXW11, TRIP12, MRPS11, MARCKS, SLC2A1, PLAA, MID1, GALNT1, RPL11, BAG1, XPOT, ILK, CLDN15, TXNL4A, DOLK, RPS25, TUBB4B, GLUD1, CSF1, LPAR1, HUWE1, NEO1, S1PR3, TLN2, RET, PPP3R1, PIP5K1C, CAPN1, AP2S1, TUBB3, RPS6, HOXD10, CALB1, IFNB1, NEDD4, PDGFRB, ID4, EIF3I, NUP62, UPF3B, JAK1, SPHK2, GXYLT1, COL5A2, NFKBIE, MTFMT, SIAH1, WARS2, CCND2, BTG1, ACHE, IL11, PARD6A, TNC, MYH10, DOCK1, C2orf15, CYBB, THBS4, RPL14, SYMPK, IRAK1, UBE2G1, MRPL2, HNRNPU, BRAF, UBE2N, TRIM32, FZR1, IL20RA, LAMA4, TIRAP, IL15RA, ACAP3, PPP1R12C, P2RY6, SUMO3, RPS9, TNFRSF10A, SRSF1, PPP2R3A, TSG101, VPS25, MRAS, HDAC3, SCNN1A, ERBIN, UBE2L6, SLC12A2, DLG1, COL18A1, ACSL4, LDHD, LPCAT1, RRBP1, RPS6KB1, EDAR, DDX20, NOD1, DIS3, PPP1R12A, MOGS, GGA2, NAPA, PAFAH1B1, STAT6, ENAH, COL6A1, RPL9, SF3A3, NUP54, PIN1, AGRN, COL6A3, PLCL1, AP3B1, GABRR2, GLS, IDS, PPP2CA, GALNT7, NUP205, PRICKLE2, ME2, PRKCSH, UBE2A, SDC4, INHBB, ARHGEF1, DNAJB2, XBP1, GPR156, CNOT2, INHBE, IRF3, GAA, NOTCH4, ACTB, SEMA4G, BAG2, ACTG2, EHD4, COL1A1, DNM1L, PSMD11, CLCF1, CYBA, EXOSC5, MED14, HSPA4L, TWIST2, STAT2, NGEF, EIF1AX, FMN2, COL4A4, PPP3CB, IRF7, SAR1B, ATP2A2, ME1, LYN, MAPKAPK3, EPHA4, RAF1, SSH1, GCNT4, PXN, INPP5D, TCF7, VPS37C, RNF125, TGFB2, TRAF2, ATP6V1E2, HLA-DOB, RPL3, STX3, YARS2, PPP3CA, P2RX6, TH, PIGV, CLDN1, ZFYVE9, FBXW7, PIGL, CDC20, AP2B1, WASF2, IL1RAP, TWIST1, PGAP1, DARS1, CAV2, EOGT, PSMD1, RCHY1, CHUK, OGT, FOXO3, RHOBTB2, GNAI2, SEMA5A, MAD2L1, DDX6, PSMB2, TRAF6, ABLIM2, GPC4, ITGA2B, EPHB4, STX1B, VDR, FZD9, CERS4, KIDINS220, MEF2A, HBEGF, ITGA3, POLR2E, GAPDH, CXCL10, KCNQ4, MRPL34, UBC, RAD23A, AZI2, DNAJC5, RPP38, ADRA2C, SNU13, CLOCK, ARPC5, KCNMB4, TIMP1, SEC31A, FES, BAK1, GALNT6, SLC36A1, SEMA3E, TNFRSF12A, INHBC, ST3GAL1, PLPP1, ENTPD4, PLAU, EXOSC1, HSPB1, PAN2, COL2A1, PCBP1, ABLIM1, AKT3, SMAD6, IL23A, RELA, UBE2G2, HERPUD1, VPS37D, HLA-DQB1, ST3GAL3, ATP1A1, IL1B, CNOT6L, UBE2Z, BIRC3, PSMD3, EIF2B5, PLD2, GALNT2, DAB2, UBA1, ATF4, RAC1, PLCG1, ACACB, BCL10, DAG1, ALDH3A2, TARS3, TRA2A, SGPP2, CD22, ST3GAL2, MTREX, CHRM4, KCNQ5, CTBP1, TNFSF11, PIGF, RPL4, UBE2D2, IRF1, PPP1R1B, CBL, FRS2, ALOX15B, SLC27A6, CREB5, ANGPT4, PTK2, CRYAB, NKD1, SORBS1, KITLG, DCTN5, PSMA4, GEMIN4, GADD45B, F3, CD86, CCL5, CASP3, ARHGEF12, ATP1B3, CA2, E2F5, ATP6AP1, SRF, FUT3, GEMIN7, PDGFA, AQR, KCNN4, PPARD, AP4B1, HPSE, RPL23, ANAPC1, ATP6V0B, MAP2K5, EDC4, PRDM4, COL4A1, MRPS21, BAMBI, VASP, ST6GALNAC4, XRN2, ITGA2, NPLOC4, SKIC8, RPS12, RIPK1, MAP2K7, VPS36, ADCY7, PAN3, SNRPE, RGS3, ORAI3, MYD88, TANK, GRIK2, TLR4, DHX15, SEPSECS, PLA2G15, RPLP0, TJP1, PIGG, GALNT13, EIF3E, CARD6, RPL29, MRPL3, B4GALT2, PSMB9, KAT2B, SHANK3, SMNDC1, GCNT2, CXCL3, EPS15, ITGB4, SLC4A2, HLA-DMA, GM2A, NECTIN1, ARHGEF11, SKP1, PIWIL2, POLR3E, TOB1, UPF1, NTRK2, STAT5A, EIF3J, ALCAM, MRPS5, CPA3, IL1R2, ARRB2, STX18, DYNC1LI1, HLA-DPB1, RPS23, TCF7L2, SEH1L, ABL1, NCK2, STX2, BCL2A1, TRPV4, PLA2G12A, KIF5B, SLC12A5, TJP2, EXOSC2, TNFSF9, CNOT8, WNT3A, GALNT10, PATJ, MRPS2, PIK3CB, PDCD4, DIO1, ARHGEF4, NCOR1, MRPL16, PIK3CA, CTSO, PLA2G4C, C1GALT1, MARCKSL1, RPL37, PPIL2, CDC27, ASIC1, IL12A, UBQLN2, EGLN2, PABPC4L, NFATC3, WNT9A, FN1, RPL24, SEMA6B, CTNNB1, CD274, PTAFR, PTGFR, SH3GL1, WNT16, MED16, THOC3, MRPL27, IL7R, ATP6V1B1, TNFRSF1A, HSPA1L, CARD8, ABAT, MAP2K2, NR3C1, ACSBG2, UNC5B, LPAR3, NUP88, CTNNA1, LAMB3, SPRED3, IL24, UBA6, PSMB1, HSP90B1, EIF2AK2, PREB, GRK3, DLG4, FERMT3, PGK1, PTK2B, EEF1A1, MAN2A1, ADRA1B, ITGAE, MRPL14, LAMP3, CPT1B, PARP1, YBX3, SEC11C, HAGHL, ITGAX, GUCY1A2, PLCE1, CDC40, PSAP, MAOB, PSTPIP1, SPRED2, MCOLN1, MRPL15, VAMP3, GPLD1, KIT, NECTIN2, MEF2D, SMPD2, ADCY9, OS9, CDC23, ATP6V1H, CPLX1, UBE2K, LY96, IL6R, FUT4, ITGAV, PRKX, CCNB1, RPS11, WFS1, SEMA3C, FZD7, TUBA4A, NSF, GEMIN6, NSFL1C, SKIC2, RPL38, CD40, CAMK2A, POMP, JAK3, THY1, PFKP, CA5B, MYH11, PUF60, CCR10, ITGA5, KLHL9, CERS5, PLCG2, RPN1, POLR2G, PFN4, DNAJC3, SEMA3G, NARS1, DDX42, ELOB, EXOSC6, UBQLN4, MGAT5B, GRIN2A, TP53, RUVBL1, SDC3, KL, SPRY4, PTPRB, PIGT, ATP6V0D2, PSEN2, SF3B1, NHLRC1, NOX1, CASP7, FGF1, MAP2K1, SEMA3F, UBA7, TUSC3, CANX, VTCN1, HCLS1, GSK3B, SF3A1, PPP1CC, TIMP3, MRPL10, CBLC, FLNB, CUL3, KEAP1, UBXN6, PTPRJ, UBQLN1, SPRED1, TICAM1, SELENOS, ERLEC1, RPL37A, LAMC2, RPS15, POLR2C, IL13RA2, TRPV3, BEST2, COL1A2, TAB2, BAIAP2, TYK2, NUDT16, ACOX3, CTTN, NTN4, SIL1, RRAS, F11R, RASGRF1, ATP6V1C1, STIM1, SCD, ST3GAL4, RPL7A, MC1R, CD8A, CSF2, XPO5, GNG4, PSAPL1, HSPH1, NRAS, HMOX1, MYH14, WNT7B, POLR2F, YKT6, KARS1, F8, PLPP2, PRKCD, THOC1, COL4A6, EDA2R, PABPC1, FARSA, SPIRE1, ST6GAL1, HSPA9, POP4, NECTIN3, CHERP, APC2, TFRC, KCNJ2, SRGAP1, ROBO3, SRSF2, SF3B2, CCR7, MED1, ABI2, MGAT5, CADM3, ARPC3, SNAP25, MALT1, GNPTAB, SPRY2, MYLK4, GBA1, SMPD4, SCN1A, DIAPH2, CERS2, PLEKHO2, CREB1, GRIA1, SPIRE2, MTOR, STAM, CCL20, PHKB, STX11, LBP, COL5A1, CREB3L2, CACYBP, SEMA4B, FGFR1, NAA38, PROC, MAP2K3, CD99, SELENOI, RPL39, LDLRAP1, TCF7L1, PLPP3, VDAC2, RAC2, DERL1, SMPD1, NUP153, XPO1, AARS1, WNT6, CHMP4C, CXCL8, RAPGEF1, SRSF3, TNFRSF9, TBL1X, VDAC1, ID3, SLC1A3, MUC7, SIPA1, NDC1, ROCK2, TNFRSF11A, ALG12, RBSN, SEC13, TLR2, RPS2, SMAP2, ETS1, INHBA, APP, ERBB2, PABPC1L, ACAP2, PPT2, PLAAT3, IKBKG, SYVN1, FZD4, CDH4, ZFYVE16, COL15A1, TLR3, DDX5, TLR1, NEU3, AMFR, AP2A1, RPS24, GRK7, PARVB, HTR2C, HLA-A, LUM, TFDP1, GJA1, USE1, MGAT1, PRPF31, RPL10A, PLAUR, OR52N2, NGFR, MRPS10, ITGB2, HEXB, RARS2, HARS2, NLGN4Y, PPP2R5B, PSD4, HGSNAT, CLN5, EZR, GEMIN8, VPS37B, NGF, OPRL1, PSMC5, USP8, RPL15, ST6GALNAC5, EIF3B, BIRC6, SEC24B, PDIA3, LHB, ICOSLG, MYC, STING1, ACSS2, TAB3, UBOX5, IL22RA1, F12, RPS6KA2, RPS4Y1, SLC27A1, MRPL20, CTSS, MGRN1, FGFR2, CARD9, EEA1, YWHAE, BAX, GABRP, PDK1, NCAM1, ALG2, CDH15, MED24, MAGI1, NLRP3, GTF2I, SPHK1, PTGS1, BIRC7, NAGA, SF3B4, PRPF3, OLR1, ALDH9A1, CCNA2, IQGAP1, PFKFB2, DDX46, INSR, NARS2, BTG3, CASC3, GANAB, LSM7, MRPL24, ACAT1, RPS6KB2, PDHA1, BMPR1A, PIP4K2C, POM121C, SEMA6C, STAT1, C1R, SEC31B, EXOSC7, CD38, ITCH, WWP2, MMP9, SF3B3, PPP1CA, GP1BA, IRAK3, LIMK1, PLD3, PLAT, PVR, AP2A2, CXCL1, PLXNB2, HTR1D, PIGA, SSR4, RPP14, AAAS, C3AR1, ALG11, NFKBIB, IL2RG, UGGT1, RPL13, SMAD5, AP4E1, EIF3A, PRKCA, ATG5, SLC1A1, LEF1, IL2RB, RAB5B, SEMA3D, IL20, NPBWR1, TNFRSF19, LAMA1, THRA, TENT4B, STIM2, EPRS1, BCAP31, PRKCQ, RGS9, LPCAT4, DNAJA1, TGFBR2, TIAM1, NCOA2, FLNC, PML, STT3B, POLR1E, SNRPD1, ROBO1, UBE2O, ATP6V0E2, VARS2, MFSD8, LAMA2, SEMA5B, MRPL11, BCAR1, SLC17A5, PREX1, RAMP1, AP1S2, ITGA1, MYH3, B4GALT5, SMAD1, ADRA1A, HK1, BET1L, CYP4X1, VANGL2, EXOSC8, TF, RPS13, CALML5, MDM2, CCL2, CXCR1, TBKBP1, ALG3, DAAM2, GALNT12, CFL1, F2RL1, DNAJB11, COL3A1, SF3B5, PDIA6, VCP, NCAM2, DNAJB1, ADRB1, PAK2, SAR1A, ARFGAP1, FABP6, TMSB4X, FGFR4, SRPRB, PDCD1LG2, ERO1B, TRA2B, SRSF7, EGLN1, EIF2AK4, NAGPA, RPN2, IL7, RPS3, EIF2AK1, TNFRSF18, ACSL1, FZD10, ALOX12, TOB2, TNXB, SEC61G, CCND3, GRIN3A, PSMD12, JAK2, CUL2, PFKFB4, SLC27A4, IRS1, NCOA1, DNM1, MRPL36, HLA-DRB1, PSMD6, RPS8, GAB2, SMURF1, PLXNB3, NLRP1, IGF2, GP5, GNB4, SOCS5, SNRNP200, POLR1B, PTPN11, CD70, CST3, SEMA7A, EFNB1, DCTN6, VCAN, CTNNBIP1, P2RX4, CDH2, CHRNA10, P4HB, UBE2J1, JAM2, TLR6, VAV2, ARSB, EIF2B1, SRP68, THBD, ACAT2, EIF2B3, COL13A1, SERPINE1, ACAP1, TJP3, PYM1, IFNGR2, TNFAIP3, EFNA5, CLCA2, GTF2IRD1, FABP5, ARAP3, U2AF2, CHRNA5, ABLIM3, MRPL13, SGPL1, MAP2K6, FYN, SLC9A1, RHOBTB1, SMO, PABPC4, OR2W3, POLR1A, POP5, MDH2, RPS27L, EDN1, RFNG, ALDH7A1, ITGA10, DPM3, LAPTM4A, GUCY1A1, DHX58, LPCAT2, DKK1, UBE2Q2, UGCG, ATP2B4, STAT4, SF3A2, CNOT7, DBI, PPARA, GOSR1, UBA2, ZYX, NOTCH3, RNF5, THOC5, NRCAM, RPL34, RAP1A, SFRP1, UFD1, SH3KBP1, DEGS1, ANAPC2, ADCY6, ANAPC10, POP7, CLTC, DRD2, DYNC1I1, YARS1, IL18, GCNT3, EPHB3, CTSF, ATP6V0D1, MAG, NUP210, OR56B4, GNG11, CDC26, TSC2, AP3S2, BMPR2, HARS1, UBE3A, NLGN3, SMN2, PPIL1, TRIM37, RPS14, RPL22, HEXA, ITPR2, HSPA5, ETV6, DHX16, SCNN1G, RPL31, EIF2S2, GNG10, GNAS, VANGL1, IARS2, EDEM1, RBM8A, MYH15, PLA2G7, EIF4EBP1, LCK, MMP2, AGAP1, PLA2G4E, DUSP1, STAT3, ST6GALNAC6, SEC62, RAN, DNAJB12, SLC27A2, STAT5B, MRPS6, DCTN4, RPS6KA3, NRP1, DMBT1, ADCYAP1R1, NEGR1, TJAP1, ARRB1, DPAGT1, PDGFC, KCNB1, FGF18, MAPK3, IMMP2L, DNM3, GRK5, JAM3, IFNAR2, PRPF8, GNB5, RAB11FIP1, GALNT4, PIAS4, CXCL11, DHX38, SMURF2, HERC4, CHMP4B, RPS27A, IQGAP3, SRSF9, MAGI3, IQSEC2, NLK, ANAPC5, NLGN2, EPHB2, RANBP2, NTN1, UBE4A, RNF185, EIF2AK3, EIF3F, TNF, LAMP1, PIP4K2A, FER, EXOSC9, EPHA2, ALG10, PRPF4, EFTUD2, B3GALT1, PSMB10, CDC25A, PARD6B, C1GALT1C1, NXT2, LIMK2, AGAP2, POM121, ACOX2, TRADD, CSNK1A1, GLUL, NXT1, SPTAN1, BAG4, RAD23B, SNAI2, SNRNP27, MAPK10, CYP2J2, SPRY1, FGF2, ST6GALNAC1, MMP7, ANK1, MPDZ, POLR2B, STAM2, CSF3, AP1B1, C1S, RAB5A, TNFRSF8, DIS3L, ITGB1, RYR1, HSP90AB1, RPL3L, CDC5L, B3GNT3, SNRPD3, UBQLNL, CXCL2, MAOA, SIN3A, PRPF38A, SLIT3, SRP19, CFLAR, AARS2, ISG15, ACACA, CRKL, ABCA2, CLTCL1, QRSL1, CUL7, GRB2, UGGT2, PDGFD, PRKACB, CTNNBL1, GRPR, MRPS18C, EEF1A2, MEF2B, FARSB, CCND1, PIGO, PABPC3, DVL2, PIGW, NUP43, GABBR2, DET1, SPP1, POLR1H, CAMK4, CYLD, CASK, SGMS1, PSMC3, ARNT, THBS3, PTPN1, ACER3, IGF1R, IL6ST, PLA2G4B, TARS1, GRIN2D, AMPH, PPP1CB, VAPA, ARHGEF7, CASP8, GAD1, RHOA, PPP2R1B, IL17RA, MYH9, PSMD2, EIF4G1, NTNG2, OXTR, PLOD3, BMPR1B, F5, ASAP2, IL1R1, RPL12, CCL26, HLA-G, FGF5, CEBPB, RAC3, TNFRSF6B, TCERG1, ARPC1B, HAP1, LAMA3, PKM, PDHB, TNFRSF14, SGMS2, EPHA1, ENO2, RPL35A, CTSW, FRAT2, CPT2, RAB31, MYLK, TUBA3C, MSN, UBE2L3, SSR1, CNTNAP1, PSMD4, HTR3A, POLR3H, ACAA1, STX8, CHMP7, SOCS1, HLA-B, IL6, PTGS2, DIAPH1, YES1, BCL2L1, WNT3, GIT2, THOC2, PC, COL6A2, SNAP29, LAMP2, GRIN3B, CNOT3, AVPR1A, MAD1L1, KCNK5, MARS2, BEX3, RSL24D1, CNTF, SHC3, RELB, GNAO1, RPS20, EPN1, RPS6KA1, CCL22, ATG12, CACNA1C, FZD5, EIF4G2, SART1, PPP2R5D, PFKFB3, GABRG2, RPL27A, PAK3, ZMAT2, CAMK2D, TXK, STX6, L1CAM, TPP1, HRH1, PDE2A, OTUD5, FZD2, CARD11, ESR1, ICAM2, MLKL, PTCH1, B4GALNT1, MAPK7, SHANK1, ETS2, HDAC2, THRB, ANK2, IQSEC1, CDC34, CA13, PLA2G2A, PLCD1, ACTN2, ANAPC11, NTF3, MED4, GABRA2, ERCC8, STX10, FOSL1, UBA52, SMAP1, PLTP, ETV7, RPL32, FZD1, IKBKE, ATP6V0A2, FOXO1, C5, EHHADH, EIF4G3, KPNB1, GCNT1, SRGAP3, MPZ, MRPL19, S1PR5, CSF1R, HOMER2, ATP6V0A4, DDB1, GPC1, NEDD4L, TBK1, PSMB6, ARHGAP35, SOCS6, DNAJC1, PPP2R1A, ATP6V1E1, EXOSC4, ADRB2, ALG9, MRPL32, CD3E, DCPS, NECTIN4, INPPL1, SRRM1, CNTN1, DLD, RPS10, CDC25C, MED13L, SCP2, RGS2, LDHC, CDC16, AP3B2, EPB41L3, NUP210L, IFNAR1, ERC1, NPFFR2, HSPD1, LIFR, GHR, PLK1, BMP2, CREB3L1, ZNF274, CACNA1S, CSNK2A2, PTGER4, KCNE3, RPP25L, COL27A1, RHOD, EIF4A3, NUP98, TRPC1, MYL6, HLA-C, STRAP, AQP3, COL5A3, B4GALT1, CREBBP, AP1S3, VPS4B, FGFR3, UNC13A, PPP2CB, NFE2L2, NFATC2, IL21R, ATM, RPL19, RPL5, HNRNPM, UBE2D3, FGD3, CLNS1A, AP1G1, HDAC1, SELL, COL9A3, RPL26L1, CERS6, RAB3A, SH2B3, PHKG2, CTNS, CD63, TUBA1A, B3GALT4, ICAM3, CHMP2A, GGA3, ARSA, FAU, TNNC2, COL9A2, S1PR1, AKT2, IARS1, PIP5K1A, PTEN, IL18R1, VEGFA, PGAM5, AP3D1, TFPI, PLA2G6, TGS1, NUP155, MRPL12, ARHGDIA, TRAM1, FGD1, CX3CR1, ATP1B1, SMPD3, ASAP3, FUCA1, SIGLEC1, RAB22A, ATP6V0C, ARAP1, SCARB2, ARAF, MBTPS1, RPP25
Column: 41598_2017_19010_MOESM14_ESM.xlsx-LN1_vs_LN2-Unnamed_232
Caption: of each CoGE related to each 8 + 2 hallmarks. See also Supplementary Tables **7A**  Supplementary table 7A

Paper: PMC5792437 (part 56 of 66)
